Paper: PMC11321965
Source: Rummagene, which extracts columns of genes from supplementary tables. Genes are given as human symbols even where the study used another organism, and not in the table's order.

Column: Table_1.xlsx-S1-TRPRGs
Genes (50): CYP1A1, ALDH3A2, HADH, AOC1, OGDHL, GOT2, AADAT, MAOA, SLC36A4, IL4I1, ALDH7A1, KYNU, ECHS1, AANAT, TPH2, OGDH, ACAT2, ALDH2, MAOB, ALDH9A1, SLC7A5, ASMT, KMO, ALDH8A1, KYAT1, WARS1, CYP1A2, HADHA, ACAT1, AHR, EHHADH, DLD, AOX1, AFMID, CAT, SLC3A2, TDO2, CYP1B1, ACMSD, TPH1, STAT1, WARS2, IDO1, INMT, HAAO, ALDH1B1, GCDH, KYAT3, IDO2, DDC

Column: Table_1.xlsx-S2-25_DEGs
Genes (25): TPX2, SLC2A1, FOXM1, ANLN, CHRDL1, KIF20A, CDCA5, DLGAP5, MCM4, RHOV, MAD2L1, PRC1, SACK1A, CEP55, KIF11, NUSAP1, CYP4B1, RRM2, CDC20, SKA3, KIF4A, CCNB2, PTTG1, PBK, BUB1B
